Paper: PMC12356260
Gene lists read by software from the paper's tables and supplementary files (Rummagene). Names were converted to human gene symbols, whatever the organism studied; row order is not kept.

Column: sciadv.adw0486_sm.pdf-7-Unnamed_0
Genes (10): F7 ATP5PF F11 F8 F12 F2 F5 F3 F9 F10
